Source: Rummagene, which extracts columns of genes from supplementary tables. Genes are given as human symbols even where the study used another organism, and not in the table's order.

Genes (8): GSK3B, NR3C2, ESR1, AKT1, NOS3, KEAP1, BAX, NOS2
Column: ECAM2022-7302442.nxml--Target
Caption: results showed that ginsenoside rh2 and AKT1, kaempferol, and AKT1 had larger free energy (**Table 2**)  Molecular docking of KXS in the treatment of depression (the first 21 groups) (the molecular docking free energy is negative, which theoretically indicates that the drug compounds can bind to the target in the natural state, and the greater the absolute value of the negative value indicates the stronger the binding ability)AKT1GSK3BESR1NR3C2Nrf2KEAP1BAXNOS3NOS2

Paper: PMC9325646
